Paper: PMC9998694
Gene lists read by software from the paper's tables and supplementary files (Rummagene). Names were converted to human gene symbols, whatever the organism studied; row order is not kept.

Column: fmolb-10-1137215.nxml--Genes
Caption: miRNA biogenesis are post-transnationally modified by SUMOs to regulate miRNA biogenesis and functions ( **Table 3**)  SUMOylation affects miRNA biogenesis and functions in cancerDGCR8KHSRPTARBP2AGO2LIN28 A
Genes (24): AR, DDX5, E2F1, EGR1, ELK1, ESR1, ESR2, FOXM1, GATA2, HIF1A, IRF1, MTA1, MYB, NFKBIA, PAX6, PGR, PLAG1, SMAD3, SMAD4, SP1, SP3, SRF, TFAP2C, TP53
